Gene lists read by software from the paper's tables and supplementary files (Rummagene). Names were converted to human gene symbols, whatever the organism studied; row order is not kept.

Genes (5): SERPINE1, RPS16, SLC2A1, TUBB3, CA9
Column: 13550_2023_Article_1052.nxml--Target
Caption: Cells were cultured under normoxia (2**1**)  Details of primers for RT-qPCR analysisTUBB3VEGF-ASLC2A1CCDN1SERPINE1CA-IXS16

Paper: PMC10676347
